Paper: PMC7212429
Source: Rummagene, which extracts columns of genes from supplementary tables. Genes are given as human symbols even where the study used another organism, and not in the table's order.

Column: Table_2.DOCX-0-Gene; Table_1.DOCX-0-Gene
Caption: GLIS3, NKX2-1 and THRB; and 1 variant each in FOXE1, IYD, NKX2-5, and SLC26A4 (**Table S2**)  Click here for additional data file
Genes (16): TG NKX2-1 FOXE1 DUOXA1 GLIS3 TPO IYD DUOX2 THRB PAX8 TSHR SLC5A5 DUOX1 NKX2-5 DUOXA2 SLC26A4

Column: fendo-11-00237.nxml--Gene
Caption: hotspots of these sixteen genes that were concentrated significantly in the Chinese CH population (**Table 3**)  Ten possible hotspots in our CH cohortNKX2-1TSHRDUOX2DUOXA2DUOXA1TG
Genes (6): TG NKX2-1 DUOX2 TSHR DUOXA1 DUOXA2
